Paper: PMC4074803
Gene lists read by software from the paper's tables and supplementary files (Rummagene). Names were converted to human gene symbols, whatever the organism studied; row order is not kept.

Column: cancers-06-00771.nxml--Transcription_factor
Caption: of BRCA1 remains to be determined. In the long list of BRCA1-interacting transcription factors (**Table 1**)  Transcription factors that bind to BRCA1AhRAR (androgen receptor)ARNTATF1BRF1CBPCtIPE2F1E2F4ERαFHL2HDAC1HDAC2HIF-1αJunBJunDc-JunLMO4c-MycNF-YANmiNRF2OCT-1p300p53RbAp46RbAp48RelARHASp1STAT1STAT5AUSF2ZBRK1
Genes (19): HDAC2, E2F4, E2F1, JUN, NFYA, DHX9, ARNT, STAT1, FHL2, ZNF350, ATF1, EP300, BRF1, HDAC1, STAT5A, MYC, RBBP7, USF2, LMO4
